Paper: PMC10700497
Source: Rummagene, which extracts columns of genes from supplementary tables. Genes are given as human symbols even where the study used another organism, and not in the table's order.

Column: 41467_2023_43895_MOESM4_ESM.xlsx-Fig_2j-GENE
Caption: SD. Statistical significance was determined by One-way ANOVA, followed by Tukey’s multiple comparison test. **Source data**  Source Data
Genes (129): NINJ1, NAMPT, FOSB, IFNGR2, CCND1, ID2, NFE2L2, NR4A3, AREG, GADD45B, KLF2, TSC22D1, GEM, VEGFA, MXD1, TLR2, CEBPB, TNC, REL, BIRC3, RNF19B, EGR1, KLF10, FOS, TAP1, IRS2, STAT5A, SQSTM1, ABCA1, BHLHE40, LITAF, TNFRSF9, BCL6, IER2, DUSP5, PHLDA2, SOD2, BTG3, BIRC2, NR4A2, ZFP36, GADD45A, EFNA1, F3, HES1, PHLDA1, KLF9, NFKB2, SNN, RHOB, PPP1R15A, PTPRE, SDC4, JUN, KDM6B, PER1, EDN1, CD44, SOCS3, ATF3, B4GALT1, TNFAIP3, RIGI, TNIP1, CCNL1, FOSL2, SAT1, PLK2, MAFF, KLF6, TRAF1, ICAM1, G0S2, ZBTB10, IRF1, DNAJB4, ATP2B1, NFKB1, TUBB2A, IFIH1, SERPINB8, TGIF1, JUNB, BTG1, BTG2, IER3, HBEGF, IL6ST, JAG1, RELB, DRAM1, CXCL10, DUSP2, MCL1, DUSP1, TANK, IER5, TRIB1, MYC, DENND5A, YRDC, NFAT5, PNRC1, RELA, EHD1, GCH1, NFKBIA, PMEPA1, NR4A1, TNFAIP8, ETS2, BCL3, EGR2, MAP2K3, PFKFB3, PDLIM5, TIPARP, SMAD3, ACKR3, KLF4, CEBPD, LAMB3, CXCL2, CDKN1A, TRIP10, CXCL3, CFLAR, SGK1, BMP2

Column: 41467_2023_43895_MOESM4_ESM.xlsx-Fig_3f-GENE
Caption: SD. Statistical significance was determined by One-way ANOVA, followed by Tukey’s multiple comparison test. **Source data**  Source Data
Genes (180): TNIP1, SQSTM1, BMP2, SLC2A3, TIPARP, KLF2, GFPT2, MARCKS, ETS2, JUN, NFKB1, NFAT5, SDC4, IL15RA, CFLAR, KLF4, CCND1, SPHK1, NR4A2, ATF3, ABCA1, SAT1, KLF10, PNRC1, BTG2, PLAU, PDE4B, EIF1, ZBTB10, LAMB3, MSC, CCRL2, RIGI, TNFAIP2, FOSB, SERPINB2, CEBPB, CSF1, RELA, PLK2, ATP2B1, CCNL1, F2RL1, PHLDA2, TUBB2A, IER2, SOCS3, B4GALT1, PLEK, IL6ST, EDN1, BTG1, CD44, DENND5A, HBEGF, SGK1, IRS2, ICAM1, IFIH1, RCAN1, LITAF, NFKB2, FOSL2, GPR183, CEBPD, LDLR, CCL5, NINJ1, BHLHE40, IL23A, CCN1, MAFF, PTPRE, MAP2K3, TAP1, PDLIM5, RELB, SPSB1, NFKBIA, FOS, FUT4, SLC16A6, GCH1, IL18, NR4A3, VEGFA, TNC, PER1, DRAM1, MAP3K8, IL1A, IRF1, NFKBIE, ID2, RIPK2, KLF9, JUNB, EFNA1, IER3, BCL3, YRDC, GADD45A, PLAUR, CLCF1, CDKN1A, IER5, EGR2, INHBA, NAMPT, TNIP2, MCL1, IL7R, IFIT2, SLC2A6, DUSP1, ACKR3, IFNGR2, KDM6B, PPP1R15A, REL, CXCL10, DUSP5, EGR1, CXCL1, EHD1, TNFAIP8, TLR2, PLPP3, HES1, NFE2L2, NR4A1, TANK, TSC22D1, TNFAIP3, DNAJB4, EGR3, TRIP10, BCL6, TRIB1, PMEPA1, SNN, MYC, RNF19B, CXCL6, TGIF1, PHLDA1, MXD1, BIRC3, GEM, ZC3H12A, DUSP4, PFKFB3, CD83, FJX1, F3, ZFP36, BIRC2, SOD2, PANX1, CCL2, RHOB, PTGER4, TNFAIP6, STAT5A, TRAF1, SERPINE1, KLF6, SMAD3, SERPINB8, JAG1, AREG, NFIL3, B4GALT5, TNFRSF9, BCL2A1, PTX3, BTG3, GADD45B, G0S2, DUSP2
